Source: Rummagene, which extracts columns of genes from supplementary tables. Genes are given as human symbols even where the study used another organism, and not in the table's order.

Genes (14): CXCR4 CDKN1B UBR5 IGLL5 SMARCA4 KMT2D NFKBIE FAS TNFRSF10B MGA POT1 BRAF RPS15 B2M
Column: 277_2024_5618_MOESM1_ESM.docx-0-ARID1A

Genes (14): KRAS DDX3X BTK XPO1 CDKN2A FAT1 PTPN11 TNFRSF14 RRAGC BCL11A IKBKB NOTCH1 MYC SPEN
Column: 277_2024_5618_MOESM1_ESM.docx-0-ARID2

Genes (13): TET2 NOTCH2 FBXW7 TP53 SAMHD1 BCL2 KLF2 MYCN MAP2K1 CARD11 PTPRD EGR2 CDKN2B
Column: 277_2024_5618_MOESM1_ESM.docx-0-ATM

Genes (13): SETD2 MAP3K14 BCOR CHD2 TNFAIP3 KLHL6 EP300 FOXO1 TRAF2 MYD88 RB1 NRAS CCND1
Column: 277_2024_5618_MOESM1_ESM.docx-0-ATP6AP1

Genes (13): FUBP1 CREBBP CD58 PLCG2 KMT2C REL BIRC3 SF3B1 NFKBIA TRAF3 EZH2 TNFRSF10A MED12
Column: 277_2024_5618_MOESM1_ESM.docx-0-ATP6V1B2

Paper: PMC11009738
